Paper: PMC10546663 (part 1 of 8)
Gene lists read by software from the paper's tables and supplementary files (Rummagene). Names were converted to human gene symbols, whatever the organism studied; row order is not kept.

Column: 13058_2023_1705_MOESM2_ESM.xlsx-Table_S1-3-Table_S1-3_NMF_metagenes_from_143_discovery_samples_Related_to_Figure_1_and_Figure_S2
Caption: RNA-seq data (the discovery set), after combining 154 tumors sequenced by Kim et al. [**2**]  Additional file 2 Table S1, An file containing sample metadata and expression data used for Figs. 1, Additional file 1: Fig. S1, and S2
Genes (680): AMIGO2 RAB24 PPP1R1A CREB3L1 SLC22A4 MYB SERPINA11 CPQ LONP2 CEP126 TST CRAT ESRRB GRB14 JHY GPX3 TMEM150C TMT1B CLDN18 NOSTRIN SLC40A1 SLC16A11 CLMN AKAP12 NTRK2 KLHL13 ACP3 RASL12 CYP4B1 GPR162 PLS1 HCST ATOSA PTGDS NTNG1 HEPACAM CCDC8 ISM1 BEX5 HAAO ENTPD5 CCK FBXO2 DHRS3 IYD AGR2 TMEM63C MUC15 BNIPL EPHB6 USP2 TFF1 RHOBTB3 EMID1 SUSD3 B3GALT4 BMPR1B BAIAP3 DIPK2A SCGB1A1 ST8SIA6 CERS4 EFHD1 SLC27A6 REEP1 MUC20 EPHX1 STAC2 CAB39L SLC16A14 C4BPB EGR1 VIPR1 VWA2 SOCS2 DPP4 CRACR2B C2orf72 ST6GAL2 ZC3H12A RBM47 REPS2 HDHD3 SCRG1 HEATR4 TFF3 TBX1 CST6 NUDT12 CYP4X1 ALCAM SLC5A8 CLSTN2 TNFSF12 TBC1D16 CD83 REEP6 FOXI1 HMGCS2 FADS6 TMC5 KCND3 AMDHD1 BPIFB2 ELAPOR1 SDK2 EGF HSD11B1 PDE6B SRMS CILP2 SPEG ST6GAL1 POU2F3 AFF3 S100B TRPV6 CRYBA2 TTC36 CNTFR ATP6V1G3 MEIS3 STS STEAP4 MAOA SYTL5 TGFB2 ALAD TAT EHHADH NELL2 ANXA3 CAPN13 IRF9 FST NEFL DNAJC12 ABCC8 BHMT RASGEF1B FGF13 BRINP2 HAPLN1 MYOC CYP2S1 SLC7A2 FOXA1 NR4A2 LGR6 PDK3 CARD14 NTN4 PDLIM3 NUPR2 PGR LALBA SLITRK6 LMO1 RILP NPY1R CA11 MYLK MACROD1 GATM KCNK2 KLKB1 GNA14 SYT9 CMTM8 TF SYNM CORO2B BCAT2 DAGLA SLC6A14 ATP2A3 LRRC26 KCNK1 STC2 SLC24A3 RNF128 NAV2 CCNP UBXN11 CSF3 CITED1 BATF2 MYT1 SNAP25 CNKSR2 HEPACAM2 PNPLA7 PNMT C9orf152 ABHD2 ALDH1A1 MSI1 TMPRSS2 CD55 C5orf46 NPY SULT1C4 RAPGEF4 PAH IFT46 MSRA STK32B RGS11 PLIN2 FATE1 CCL28 GLT8D2 SLC16A9 FBXL15 HERC6 CTH RCAN1 SNCG THSD4 GEM LPAR3 PRLR SLC25A42 PTPRN2 DNMBP FAM184B KHK NELL1 INSYN2B SSBP2 SLC12A8 CHST2 IGFBP2 RND1 IL20 KRT17 PIGR STARD10 H2AJ PRSS16 NFKBIZ GPR39 LRRC4C CYB5R2 RAB17 NTM DNAI4 SHROOM1 CYP1B1 KCNJ11 PHF7 OXTR FAM149A ABI3BP ARHGAP36 EPYC GALNT17 HOXB3 RGL3 PTPRT PDGFRL CD38 GALNT7 IL17RE TMEM25 LYPD6B SACK1E LRRN2 TM6SF1 NTN1 COL16A1 AK8 CHODL PTHLH FGF1 FAM117A TMEM79 DRC3 DHRS2 GDF5 ADRB2 RHBDL1 CNIH3 RERG TTC22 SLC5A1 IFI44L ISG15 IQGAP2 PGBD5 SLC2A10 NIBAN1 GALNT13 PWWP3B PEBP4 MTHFR SLC19A3 ATG16L2 TFAP2B CD8B PIR HHIPL2 TPM2 NEK11 SLC26A7 CCDC107 HSD17B14 GRIK1 NOD2 EMP2 SLC26A4 PFKFB2 SHC4 OSCP1 POF1B GGT7 FAM107B CHI3L1 NPNT PARD6A CSPG5 ZNHIT2 CREB3L4 IL20RA TIMP4 HOXB2 BOC CADM2 SLC16A13 SAMD11 KHDRBS3 TMEM45A CLEC3A GHR NDRG2 KIF1A RORC SLC1A2 AADAT TGFBR3 LTF KCNIP4 RNF208 SLC6A17 ARSG CMBL ABCC11 MAPK8IP2 CAPSL SLC15A2 POU2AF3 PENK ALDH1B1 FAM110C ACOX2 PPP1R3C COL2A1 DNAJC6 CFAP57 SPTBN2 ANKEF1 ENDOU SLC43A2 BCKDHB TNC ENPP3 BTC LRRC23 PLA2G4A GAPDHS FSIP1 CHRM1 FAXDC2 CRISP2 SLC13A3 OSGIN1 PLIN4 SOWAHA ACSM4 TGFB3 CPAMD8 GPR37 MAOB TMCO4 SYT1 PCDH7 SARDH SLC33A2 ALDOC CA8 CMYA5 HPX PIK3R1 ATP2C2 CAMK1D FMO4 KRT20 IRX5 PRIMA1 SLC22A10 CCDC80 ZBTB16 PYROXD2 SLC7A8 HMX2 REEP2 MOB3B KLHDC7A CCDC160 GFRA1 ZSCAN1 SGPP2 CISH SLC4A3 IGDCC3 NUDT8 CABCOCO1 ESRRG CA2 SCNN1A RNASE4 SFRP1 MME SLC36A2 RASAL1 XK FGFR1 PIK3C2G MAPK15 CA3 STAT5A BIK CLDN8 PYGL GGT6 PRKG2 TLE2 CNTN3 SLC27A2 PROM1 SKAP1 SEC14L4 LDHD ACOT4 BHMT2 HOXB4 SYCP2 PBX1 PROM2 MFGE8 CSN1S1 GJC3 KYNU BPHL AR SPA17 CYP2J2 SCN4A PDE7A PIP5K1B NETO2 TPD52L1 CCDC149 EPHX2 KLK5 LRTOMT ATP6V1C2 C4BPA PHYHD1 NDP FSTL4 ALPL SDR16C5 ME1 CFAP46 CSAD ATP12A CAP2 MMP7 ARHGDIB MC5R PPP4R4 CRACR2A SYT13 GNB5 SLC30A8 TNFRSF18 RGS2 SERHL2 CAMK1 LRG1 ARHGEF38 MPP2 SRCIN1 CFI ACACB ROPN1L SULT2B1 STEAP2 PER1 MLPH KCTD14 RAB15 SLC16A12 UBA7 RTN4RL1 TP53I11 ADH6 ELAVL2 SEMA3C SLC52A3 RIN1 CD164L2 PLEKHH1 MYH11 MAP7D2 RIMS1 TRIM3 ME3 BGLAP CCDC170 BCHE ZMAT1 SIAE RAPGEF3 NRG2 HKDC1 MFSD6L ATP6V0A4 GPX2 ZNF354C SLC44A5 ZMYND10 PHKG1 SETBP1 CUX2 PC APOD SCN7A SLC13A2 FAM20A IFI6 SYTL3 PEG3 AREG OLFM2 WDR93 IRX3 SLC38A3 HGD TMEM45B LRP2 TRPS1 POMK COL4A6 GATA3 RNF212 CD36 SUOX PPCDC ALOX15B SPDEF ZG16B HMGCLL1 CC2D2A WFDC2 TMEM252 ACTG2 GPRIN2 CYB5D2 PRRT3 FMOD NUCB2 HSD17B2 VIPR2 ACADSB RASSF6 ATP7B PRELP PLCD3 CPXM2 MAPK4 CYP4V2 PTGFR GREM1 SLC16A6 MTFP1 FGGY BHLHA15 INPP4B KY DIRAS1 HOXC4 ETNPPL BFSP2 AANAT XDH SLC7A5 PTN ECHDC3 DCX SPOCK1 ASCL1 SPON1 PLD4 ACSL5 ERBB4 HOXC6 BSPRY PGM5 POU2AF2 FAM111B GRIA3 ELF5 TOX3 ELL2 GCGR MANEAL DMGDH SYNPO2 MAP1B NSUN7 A2M ANKRD35 NOXA1 SLC44A4 GRAMD2A GLP1R ANOS1 ACSM5 SUSD4 CIMAP2 KITLG PIK3R3 PADI2 KIF12 GCM1 FRRS1 UBXN10 ANPEP CRYM AGT JCHAIN RET SCUBE1 PACSIN3 F11 ADGRB2 NRCAM SELENBP1 CX3CR1 RTN1 PROKR2 PLA2G6 TRH DYNLRB2 CALB2 HSH2D IFI35 CCDC78 HEMK1 GJB1 GAL3ST2 ESR1 ABAT GDPD1 SERPINA5 MAL PLIN5 AZGP1 MYRIP OSBPL6 ABHD14A MSX2 S100A8 PDZK1IP1 CAPN6 ARRB1 CPB1 PIP

Column: 13058_2023_1705_MOESM2_ESM.xlsx-Table_S1-3-Unnamed_1
Genes (704): EPHB4 SPTLC3 CKAP2 LARP6 MCM3 COL6A3 ZNF703 PANK3 CLCN4 NEURL1B COL1A1 MMP11 SASS6 FOXF2 PLAU ADIPOQ COMP TONSL SLC2A6 C8orf33 AK5 CYP4F22 NCAPD3 DCLRE1B NUF2 TBX5 SEMA5A PARPBP POLD1 TRAIP RUNX3 RBL1 SOX2 VASH2 HJURP CDCA7L LOXL2 TSPAN18 WNT2 CLSPN TMEM97 IMPDH1 SEMA7A RAP2B SKP2 FANCD2 CEMIP2 RAD21 GINS4 ADAM12 KIF20A CKAP2L SAMD8 TMEM176B RUFY3 PFDN4 MCM2 OMD GDPD2 RGS4 RECQL4 USP12 TMCC2 GAS2L3 RDH10 MASTL LRRC17 PDPN MYBL1 ABCC4 MND1 DLC1 ESCO2 STK3 FYN ANTXR2 NXPE3 RMI2 ITGB8 ERO1A MEST BRIP1 RFC3 MARCO TMEM65 LIMD2 FGFR4 CENPQ HOXA10 RAI14 MCM10 PALB2 HOXC13 PPAT CSTA ADAP1 TSPAN6 STOX1 PRC1 FSTL3 TIAM1 DNMT3B SP5 VSIG10L C9orf40 BLM HAUS1 WNT11 NCAPG2 SELL DKK1 FZD6 GJC1 POC1A WWC3 GPR153 HELLS AGO2 FHL2 ACAT2 SCARF2 PUM3 STK26 SLC45A3 EZH2 CHEK1 CLIC3 CALML5 PITX1 FBLN5 KIF20B L1CAM SACS E2F3 FKBP1B RAD51AP1 SERPINB5 QPCT SEMA3E IQGAP3 SLC45A4 CPAP CENPP DCBLD1 CHST11 BTG3 SMAD6 TFRC DNA2 GPC3 ATP11B RASD2 SPC24 DOCK8 EPHA2 FEN1 EMCN OSR2 CENPM SLC16A1 CCDC126 PALM LRR1 PPFIA3 SKA3 PTX3 CDT1 DLX1 POSTN PROSER3 WDHD1 HTRA3 IFRD1 LIG1 TPX2 KNTC1 PRR7 CELF2 COL9A2 WNT7B CDKN3 SLC16A3 CKS2 PTGIS GJB2 CPNE7 ATP1B3 MTHFD1L KIF11 CENPW KIF26B GJA1 RTTN ORC1 CHRD TM4SF1 NT5DC2 MTCL1 MYZAP CRLF3 TSPAN4 PKMYT1 ARHGAP29 RTKN2 PDK4 TANC2 CTHRC1 NDRG1 ACKR3 HSPH1 ANGPTL4 TNFRSF12A ADAMTS7 CCL2 PRR11 ACOT7 ST6GALNAC4 MACROH2A2 ADRA2A LTBP1 PLAUR CDCA5 POLR3D FAM171A1 SDC1 CYRIB ID3 BAG1 RBM28 KRT1 C5orf34 SLC25A37 DNM1 ATAD2 C16orf54 CDK14 CENPH GADD45B CA9 CHAF1B CAV2 CENPU WT1 DKK3 AMOTL2 PBX3 PLOD3 SLC26A6 MMD PI3 CDC25B RASGRP1 EGLN3 KLK6 EXO1 GEN1 BAALC MTFR2 CADM4 GJA4 DNPH1 TOP2A HSPA4L CEP55 CDKN1A CDO1 TUBB6 CCL14 DOK7 GTSE1 MFAP2 HIVEP1 KRT13 HMGB3 DIAPH3 FGFR3 SFXN1 HOXC10 ADGRL4 VRK1 RIPPLY3 FOXM1 SAPCD2 TEX30 ETS1 IER5L PLEKHG1 RANBP1 HVCN1 CDCA8 CDCA3 HTRA1 KCTD15 KIF23 MCM4 ZWINT CENPI SACK1D SIGLEC1 SLC30A9 ASAP1 CCDC117 CYP26A1 SLC2A1 RAB31 SKIL TES ITPRIP VASN OIP5 ELF4 UBA6 NEK2 CIT RASSF10 SERPINA12 ITPKA SCUBE3 DLX3 CIP2A DSG3 DSCC1 DCK ECT2 ATP10D SGCE GJB3 CDC6 MTBP DPT MBNL3 CEP135 KIF14 PRICKLE1 KIRREL1 ITGA11 ARHGEF39 MFAP3 PERP SDHAF3 ZIC4 BRCA1 CHAC1 MTMR2 ASPN P4HA3 TRIB3 SERPINF1 TWIST2 SKA2 LOX TFPI2 AUNIP BIRC5 GMNN NR1D1 BUB1B H1-2 BUB1 TFPI UACA MARK1 ECE2 BNIP3 CEMIP RFC4 COL15A1 MCM6 KCNK15 ANLN MEDAG SP6 KRT80 ADGRG6 CCN4 HR RAD54L SOCS3 SMC2 PDGFB PLOD2 RACGAP1 S100A2 BACH1 DUSP7 ORC6 PRKD3 FOXI3 KIF5C KCNF1 NCAPD2 CHTF18 NKAIN1 AKT3 TMC6 UTP23 NECAB3 TLE4 F2R ZNF516 NTAQ1 IRS1 ELOVL7 MTHFD2L HSPB1 FOXN2 SPC25 MRPL13 TGM2 DSC3 TPST1 TUBA1C MISP HK2 FRYL PIEZO2 P3H4 NNT CDC7 PSIP1 RBP4 AURKA MMP13 SLC17A8 CDC25C CYFIP2 MCM5 ISG20 KIF15 LAMA4 TPBG SLIT3 LBR HASPIN DBF4 SHCBP1 KLF4 ASAP2 NUSAP1 PDGFRB RAE1 ARL6IP6 ABCA12 ANGPT2 CALU IL17RD DEGS1 BMP2 ATAD5 TYMS WASF1 NDC80 P4HA1 ANKRD37 HOXD8 PROCR WDR62 ITGA9 COX18 PSAT1 DEPDC1 DDIAS RTN4RL2 UXS1 AQP3 GALNT16 FBXO5 TMPRSS6 FN1 DCBLD2 B3GNT3 COMMD8 E2F2 SACK1B NOX4 UBE2C FADS3 SOSTDC1 LIF DLG5 UBE2S SOX9 MFSD2A NOTUM CENPL PEDS1 LGALSL ERMP1 C1GALT1 TNFAIP6 ATP2B4 C6orf15 LSS LMNB1 PRDM1 GPRC5A PLK4 CILP CHST3 ELAPOR2 NEBL EFNB1 RAD51 MXD3 CYP27B1 HROB FADS1 RAP2A ITGA5 IFITM10 TNFSF4 CENPN PLEKHA8 ABLIM3 GXYLT2 KIF18B WNT5B RASL11B NHSL1 ALDH1A3 PSMC3IP TRIP13 ESM1 MAD2L1 MIS18A SLC38A5 DCAF13 TPRG1 CCNE1 CDK1 SERPINE2 SLC4A11 SERPINE1 SPDL1 STX11 CDC20 MED30 ANAPC1 SQLE B3GNT7 CENPC C1orf198 MKI67 INCENP CYGB HMGB2 LOXL1 KIF2C KCNN4 MSH2 PLA2G3 MYBL2 RASAL2 TMC8 STMN1 ADAMTS4 DGAT2 CABLES2 HAUS8 ZNF367 NUDCD1 CCNF NOC4L PXDN FZD2 E2F8 DLGAP5 ENO2 KIF22 CDCA2 TGIF2 FSCN1 CD109 CAV1 BOP1 LYPD6 DTL KIFC1 NCAPH TACC3 SGCB CCNA2 UBE2T SRPX2 THBS2 KNSTRN EMILIN1 RRM2 CNFN UCHL1 MELK STIL DEPDC1B GDF15 NEIL3 ALX1 IGF2BP2 PTK7 DGAT1 CDR2 MAFF LHX8 SYDE2 RHOJ TROAP RGS16 RAB11FIP1 INHBA NEMP1 ANP32E RNF144A LIN9 MBOAT1 ADAMDEC1 BARD1 HSPA2 UHRF1 ADAM19 JAM3 ASPM FANCI FBLN2 PFKP LDLR DDX39A EMC6 AP1S2 POLE COXFA4L2 ARHGAP31 TCF19 PALD1 JAG1 CCBE1 ERCC6L CDC45 KLF5 HOXA11 COL5A1 RAB27B TTK CDK6 CENPE PFKFB3 CCNE2 DOCK9 RASL11A SLC1A5 LRP12 MB21D2 TICRR BAMBI NAV1 BACE2 PCNA NCOA7 GCNT1 NDUFAF2 PMAIP1 SPATC1L TATDN1 NXPH3 ADCK5 CHAF1A LPCAT1 BMP7 PGS1 TBC1D31 IGFBP3 GJB5 MMP28 SLC25A32 NOD1 NCAPG GDPD3 KRT14 TMEM176A TK1 PLK1 ZNF175 FADS2 OGN ITPRIPL2 WDR76 CDC25A RHEBL1 CYP51A1 MMP1 GINS2 SEZ6L2 PROS1 SNX10 PITPNC1 PMEPA1 HMMR ESPL1 USP35 CENPK CENPA KRT75 TPPP3 HOXB7 KRT5 MSC

Column: 13058_2023_1705_MOESM2_ESM.xlsx-Table_S1-4-Table_S1-4_NMF_metagenes_for_57_validation_samples_Related_to_Figure_S2
Genes (79): COL2A1 SLITRK4 ACSM5 PDZK1 AREG NRCAM GCGR UQCC3 SLC16A12 SLITRK3 KYNU SLC36A2 MAPK4 CNKSR2 SERPINA3 CNTN3 ARHGAP20 GJB1 SPOCK1 LMO1 KLKB1 OLFM2 ESRRB TM6SF1 STEAP2 BHMT2 TNFRSF18 SLC26A7 MLPH ADRA1A PROKR2 HEPACAM2 CLDN10 FAM149A STK32B KRT20 SPDEF CRYM TLE2 RNF212 NTF3 IL20RA CBLN2 TMEM229A ARMH1 PGBD5 POF1B AANAT POU2F3 BEX5 CALB2 ARHGEF38 HMGCLL1 PKIA SLC13A3 TBC1D16 PDE1C PGR BIK CITED1 MSI1 PRLR ACACB GAPDHS PNMT HS3ST6 SERTM1 NTNG1 FBXO2 CSPG5 SNCG MC5R DLK2 ROPN1L ESRRG ST6GAL2 ACSM4 GALNT13 PRIMA1

Column: 13058_2023_1705_MOESM2_ESM.xlsx-Table_S1-4-Unnamed_1
Genes (50): EMILIN2 OMD HOXD8 IRF4 NOTUM CA6 CHRDL1 THBS2 CCN3 VEGFD ANGPTL1 FAP VCAM1 PINLYP MMRN1 SLC34A2 TMEM176A LRRC32 OGN TKTL1 GXYLT2 CD209 PMAIP1 IGFBP3 CMA1 MZB1 FZD10 ASPN PRSS35 RBP4 LYVE1 SFRP4 RASGRP3 LOX DPT CXCL6 MFAP2 WNT11 FAM110D ACKR2 CILP TMEM176B CHST7 CYP1A1 BMP6 CPA3 F13A1 ITGB3 C6 OLFML1

Column: 13058_2023_1705_MOESM7_ESM.xlsx-Table_S6-1-Unnamed_1
Caption: over 1000 genes were found to be positively correlated with ESR1 in cNBLMTs (Fig. **7**)  Additional file 7 Table S6An file containing ESR1/PGR/PRLR-correlated genes used for Figs. 7 and Additional file 1: Fig. S8
Genes (46): GAPDHS KRCC1 NSUN7 ABCC11 CYP4V2 SLC25A42 GCGR ELL2 SERTM1 FOXA1 CCDC149 SLC34A3 C2orf72 GATA3 KYNU FAM107B GCM1 SLC16A12 CLDN8 SLITRK3 SEMA3C KCTD14 LONP2 PIP5K1B PSME1 PROKR2 HEPACAM2 IQGAP2 NRCAM BCHE EFHD1 GPX3 DMGDH ESRRB MLPH CNKSR2 ABHD14B KCND3 CNTN3 PRLR BHMT2 ATP2C2 KLKB1 BIK GALNT13 STK32B

Column: 13058_2023_1705_MOESM7_ESM.xlsx-Table_S6-1-Unnamed_2
Genes (273): EDEM3 TPP1 TM4SF4 CLSTN2 PIEZO1 RAB7A PGAP2 EVA1C CFAP107 IL34 IGSF5 VGLL1 SLC52A3 RBL2 CYTIP SLC2A9 CYLD ETS1 EHD4 SACK1F EPB41 NOXO1 ADSS2 DAPP1 PCDH7 MTMR2 PSD4 COBLL1 SMU1 APOL6 STAP2 PCDH1 NWD2 HNRNPF COG4 PDZK1IP1 GNB1 HIVEP2 SLC12A2 XK F5 ARFIP1 HERC6 ANXA3 LEPROT ADM2 PGR ARSD UBA7 LACTB2 NUB1 EXOC6B VSIG10 VXN ALS2CL CNKSR1 VWC2 MVP TMEM123 PLGRKT ZNF143 CD44 CD40 PRR16 MED18 ADAM9 NUP98 B3GNT3 ATP2B3 DEF8 RPS6KA1 TNK1 WEE1 ITGB6 TAPBPL PRSS8 ELF3 SPTLC2 CARD10 PLEKHN1 CTSH TJP1 MYL12B ATP6AP2 PHACTR2 RAB11FIP1 MFSD6L C1orf210 SLC44A4 SLC16A13 AP1G1 TCP11L1 SLC25A43 GGT6 SQSTM1 EMP2 FUT2 PLS1 USP43 CCR2 TTC7A HDAC1 RASEF PRMT2IP NUCB2 TK2 PDIA5 ATP11A SIGIRR SNX2 SERPING1 SRPRA RIPPLY3 FAM111B CLDN7 LRRC1 PLA2G4A GGACT CCSER1 CFTR MGAT4A GPR146 TTLL10 MPPE1 CHMP1A GRAMD2B GPR108 TC2N PLPP2 MTREX FBXO3 RUBCN PRPSAP2 IL15 ARHGAP12 DNM3 ARHGDIB JRKL UGT2A1 CISD2 CLMB SH2D3A UEVLD TMOD3 CFI RTN3 MAPKAPK3 DENND4A KCNK1 EEIG2 NUDT17 RAB17 CD47 JAK3 EXOC6 KCNN2 RAMAC RAD18 ART4 STAT6 TFAP2B ELF1 MX2 SH3TC1 FUCA1 JAK1 C11orf52 KCNQ1 LPXN FAM177A1 HEBP1 DUSP11 SCEL BBOX1 MAP2K4 NPC2 A2M BLOC1S6 IRF1 CTNNA1 ATP1B1 JHY BSPRY TTC12 PNP CD74 PLLP MAPK4 POC1B PTH2R MTHFD1 STC2 TMEM45B IFIT2 TNFSF13B NSF ATP1A1 SLC44A3 RHBDF2 MAVS PLD2 GPX1 LTA4H TNFSF8 AP1B1 TRIM21 LRRK1 ATP6V1B1 TTC9C MBOAT1 EPHA1 LRBA NCK1 MGAT4B CD8B WDTC1 EPS8L2 ANXA1 ARHGEF16 HPX SH2D4A SIAE PTPRK SCTR OAS2 ABCA13 YARS1 TXNDC11 MYO5B PALS1 CASP8 TRIM68 SEMA3A PRKCD BPI RDX EMP1 PLEKHS1 GALNT10 RGS7 GIPC2 DYNC1I2 DPH6 TMEM59 RASGEF1B C1GALT1C1 DDX10 MACC1 PLEKHA6 DPAGT1 KLHDC7A CDH1 PLEKHG6 RAB11A GCNT7 SLC37A1 MAL MSX2 BHLHE40 TOM1L1 OPTN FBP1 NFE2L2 LRRC75A TTC39B SLC5A6 UBE2L6 ANKRA2 INPP4B PLEKHA7 RNF141 SRFBP1 USP4

Column: 13058_2023_1705_MOESM7_ESM.xlsx-Table_S6-1-Unnamed_4
Genes (1239): TENT2 CSNK1G1 ALKBH5 PLRG1 LRRN2 SCAMP1 HERC4 MICU3 SETDB2 PAPOLA ZBTB38 TMEM209 LMLN EIF4ENIF1 SP3 GID8 PIGL SGK1 APH1B DDX17 GPR108 ITPR2 EPM2AIP1 UNC13B PAFAH1B2 ANKRD12 CLTC IFT80 ANKRD46 RAPGEF2 ZNF862 IBTK KIF13A PDS5B ZSCAN16 CGNL1 RAB5A RAI1 SMURF1 ST6GAL1 ZWILCH RNF141 ACBD3 ZNF699 USP33 KLHL29 CTDSP2 IP6K1 SLC35B4 NEDD1 FAM3C KMT2E PPM1K MON1B SAXO6 ANO6 TMEM39A PRKACA MAVS DEF8 LARP1 FAM120A MYCBP2 KCTD2 ADAR MED1 ARFGEF3 SLC9A8 CREB3L1 PLAA DZIP3 RAB15 PIK3R4 SLC30A1 SYT7 ENPP1 RSF1 TOPBP1 TAF1B DNAJB4 APP NBR1 RNF38 ZCCHC2 CTNS TNKS2 POLR3A ODR4 ZNF609 BICD2 SCG5 SRGAP1 UHRF2 ZNF12 MTMR3 USO1 RALGAPA2 NIPBL CKAP5 ZMIZ1 TNKS CCDC47 RTL5 FBXO3 ZNF2 STRN3 KIAA1958 EIF5 TMEM43 THAP11 SPOP FOXRED2 ATG10 BRAP ASB15 CDC42BPB ZFHX3 VCPIP1 TENT4B KATNAL1 KLHL27 PRKCD DDX60 DPP8 CTNND1 ELF1 BRD2 SETD2 ATAD2B KLHL11 ROCK1 ARFGEF1 UGDH PPP3CB NETO1 SUMF1 TIRAP STXBP1 RFC1 MFN2 BMPR1A EIF2AK3 SIK2 PPIP5K2 SMC5 EXOC6 RCAN1 APOL6 COG3 WDR62 RAB5B ATP8B1 ZNF148 MAP3K9 TPRKB ARHGAP35 PEG3 ADCK1 BDP1 BBS12 KATNIP NOC2L ZCCHC3 DHX29 RPRD1B MXD4 CYB5D1 TOPORS SLC9D1 WASL XPNPEP3 EFCAB14 ATP8A1 IPO9 ATP11B ZMYND11 OS9 MAML3 TBC1D20 PAFAH1B1 TBC1D5 TAF3 AKTIP SLC10A7 ZNF800 ACBD5 ZNF451 ZFP36L2 STK17A TMEM229B RBM33 MIDEAS PON2 CNOT6L CDC27 ARSK REEP3 PCGF5 MAGI3 STAC2 SCYL2 TMCC1 ABHD2 RB1 SLC24A3 UNC119B RBM15 KIF3B RB1CC1 UBE3C FCHO2 XPO7 TGFB2 FOXN2 TBK1 SYNRG KIDINS220 MBP L3MBTL2 SEMA6B RNF44 MYO18A ALG6 ROBO1 SMG8 ZNF646 TLK1 CPSF7 SH3RF1 POLH PBRM1 RXRA HMGCR B3GLCT PLEKHB2 FBXO31 STIM2 AFF1 TBC1D9B INTS6 CREBL2 PASD1 STIM1 TMEM131 RNF145 SGMS2 ARID3B UFL1 DYNC1LI2 GPRC5B TTC19 KIF1C PITHD1 RNF220 KLHDC10 FNDC3A PPP4R2 LRIG2 CDC37L1 PLEKHA7 ZBTB1 ERCC6 MAPK9 CNOT10 PKP4 CEP350 WDTC1 PBX1 KDM3B ATG2B MCM9 BRWD1 UBE2K SECISBP2 KHSRP AP1G1 NPHP4 PUM2 LRRN3 PTPN12 AR CYB5D2 FANCE ITFG1 CFAP91 MFSD6 GANAB GPATCH8 GORASP2 BOD1L1 RELCH CELF1 CHM PANK2 LIN54 N4BP2 WDR44 SOS1 TAPT1 NFE2L1 INPP5F LRRK1 TAF5L ARAP2 ZC3H4 CILK1 CNOT1 PTPN21 NET1 SP1 RHOT1 EIF1AX NCOR2 PRRC2C SNX13 FER ANKRD17 IQCE C15orf62 QSER1 NEMF NSD1 RAB22A NRIP1 CCND3 AFTPH FITM2 BRINP2 TMEM65 DSEL RNF24 THAP6 ZC3H13 ADCY1 TRIM14 FSD1L MKLN1 PKHD1 PAN3 ZNF629 PLIN2 ZNF143 HELQ ABCA5 SANBR CEP104 EPHX1 EPG5 NFE2L2 SLC25A44 MIER3 FAM8A1 SMARCAL1 CPT1A CANT1 TRUB1 HIBCH TMEM164 ROS1 DENND4C WDFY3 KANSL1L TM9SF2 POFUT1 TMEM94 GOLGB1 TCAIM MON2 RPRD2 POLK ABCF3 RAB8A FBXL3 DSP AP5S1 CDC42SE1 SUCLA2 NAB1 PIK3C2G BTRC WNK2 SP4 PHF3 TRIP11 ACTN4 KIAA0232 CAPN7 KIF19 SPIRE1 PDE12 L2HGDH DAB2IP ESYT1 GTF2A1 SUPT6H CAB39 ALMS1 PIAS3 SECISBP2L MAP7 ACP2 THNSL1 MAP3K11 ELOVL6 BRD10 GCC2 SLC30A9 AP3B1 LMAN2L SLC33A1 SENP2 ARB2A LIMK2 PGAP3 CUL4A TBL1XR1 USP53 AMMECR1 SLC7A2 GTF3C4 ZBTB41 OSBPL8 COPS7A FAM220A ZBTB7B BLTP1 SLC22A15 NT5DC3 CSRNP1 AHNAK ZMYM2 SCARB2 PIK3CA ICE1 PRKCE RRAGC CBLL1 RIMOC1 MANBA MFN1 THOC2 GLG1 HIRA SLMAP HMG20A ZBTB14 ZHX1 UBE3A LCA5 PHF2 SNX14 ANKRD27 IL33R ETV3 ASB13 PLPP6 PLCB1 KIAA0513 RPUSD3 ZFAND4 HIVEP3 UTRN TOP1 IQGAP2 POLE3 USP15 ARID1A LIMD1 LRSAM1 RBM41 ZNF280D SCAF11 MTM1 KMT5B UBR1 NIBAN1 STK35 MAP4K3 ADGRG6 TASOR PYGO1 OXCT1 SETBP1 ANAPC1 CHMP2B SLC39A7 UCHL5 CRY2 RIOK1 HCFC1 ARK2N WNT3A SIMC1 BCAM RNF121 THRAP3 BACE1 C1RL FUBP3 MAP3K4 HBP1 BAG4 ZNF687 GAPVD1 ATP1B1 SPRY4 TENM4 ARHGAP26 MANEA GRPEL2 IDH1 ABCA2 UBXN2B SIK3 SMYD4 GLYR1 ATRN RORA CERS2 PHC3 FAM193A ITPKC SPPL2B SMARCA5 SLC6A14 PHF21A MED12L CFAP418 MIDN PALS1 UBQLN2 RNGTT AHDC1 LATS1 TMEM184B NEK7 EEA1 RSPRY1 MKS1 RIPK1 INO80D MTREX FBXL18 SEC24A ANKFY1 CPLX2 DPY19L4 PTPN1 TMEM168 JOSD1 LMBRD2 MIB1 CCP110 CAMSAP1 UBR3 SKIC3 ZDHHC17 MTMR9 DYNLT3 PUM1 LRATD2 CYB561 RSBN1 DOCK1 KIFAP3 EP400 UEVLD CYTH3 ATP2C1 TMEM68 MATCAP2 LRBA CDKL2 BSDC1 FAM20A DNAJB2 TBC1D15 KCNK6 MLLT10 TSPYL4 TMTC3 KDM6A SLC2A12 RNF103 CLIP1 PDCD6IP FAF2 MOSMO WIPF2 FAM91A1 STEAP3 RBL2 SETD1A DSC2 NGLY1 ZFYVE28 SNX33 ERICH5 TSPAN13 F2RL1 ENDOD1 N4BP1 GIGYF2 BMP2K AHCYL1 HACD3 ATRX IKBIP MPP7 EP300 STOX2 ZBTB24 SIPA1L3 PEX2 ANKFN1 FZR1 TARS1 CUX1 MAML1 IRGQ HPS1 DSTYK TBCCD1 EIF2AK4 KDM5A TBC1D13 SENP7 ZNF772 TTF1 ACAD11 TECPR2 CDC42EP1 RGS9 PDXDC1 BCOR TRAM1 USP8 USP34 RNF213 ACACA NR3C2 DGCR2 ACOX1 GLB1 EXOC4 TRIM33 CTCF EXD2 APPL1 MAPK1 CHMP1A MCCC1 ATP13A3 LYN FBXW11 DDX46 EVC ADRA2A NACC1 CHD6 EXOC6B BBS10 ZNF697 MARK3 RANBP10 HAVCR1 ARFGEF2 ARID4A CAND1 VPS26A REL ARHGAP21 AP5M1 LONRF3 CLPTM1 RMND5A PDS5A COG5 TNRC18 ZSCAN23 ARHGAP32 NDFIP2 R3HDM2 CARD6 YTHDC2 ING5 BSG ZNF407 DHCR24 TLK2 ARCN1 DST ANK1 KIF5B SEC24D DSG2 TMEM184C CASP8AP2 TRAPPC8 ACAP2 RNF144B DCBLD1 TM9SF3 ACLY AP1AR RAD21 VPS53 AHI1 AGL FMNL2 PIK3C2A PIP5K1C ITGA6 ZFR GALNT10 UBQLN4 EPC2 UGGT1 ARHGAP12 CLPX NUP153 DHX38 FYCO1 CPEB4 OGA ZSWIM7 GGNBP2 PLEC RAB2A YOD1 ZNF37A CNST PIAS1 MAGEF1 TTC17 CDK12 SMAD3 HERC2 CASD1 SEC14L4 AUTS2 NUAK2 DMXL1 ATP13A2 BKGD PLEKHA3 PPP2R2A COG6 CTSF NLRX1 HOOK1 SIN3A NEK4 GRB2 KDM1B MCM3AP TLR3 IARS2 ASH1L ORMDL3 TRPC4AP STAG1 CUL5 NSUN6 ZBTB43 CPD PRP4K GNE CDKL4 ATMIN ASCC3 KRABD2 ATE1 ZRANB1 KRIT1 APEX2 SEC23B CTDSPL2 RALGAPB DYNC1H1 GPAT4 CCAR2 MED13 ZNF316 SEC24B PYROXD1 SLC30A4 SLAIN2 SEC24C ERN1 TTLL5 WDR6 PPM1B PCDHB2 RFFL B4GAT1 SPTLC1 CC2D1B CBX4 GOLPH3 ESCO1 GNAQ ARHGEF12 NBAS CKAP2 ADCY9 PTPRF STK40 MTPN ETV1 MGAT2 CDK13 ANKLE2 EML5 RBSN QPCTL COG1 GSK3B NCOA2 ZSCAN12 FRYL SLC9A7 NCKAP1 LSM14A SERINC1 LMO7 QKI TADA2B EPN3 DNAJC3 NUMA1 ATF7IP STAT6 SERINC3 TEX2 SLC39A9 ARID2 TMEM47 ADGRE5 SAP130 ZNF518B INTU HTATSF1 ZNF217 TMEM127 NR6A1 TGFBRAP1 MUC15 KMT5A SUZ12 NHS RAB3GAP2 RAP1GAP2 GPR107 RNF111 ARMH3 NFIA MICAL3 GNAI3 POGZ OTUD4 SLC17A5 LMBRD1 INSR FGFR1OP2 STS KIFBP NCOA6 NBEA LIG3 PI4KB INTS2 SMAD4 JUP USP47 PSMD11 SHOC2 KAT6A BPTF PARG PNPLA8 ZDHHC21 FMR1 DNAJC13 DEPDC5 VPS13B JMJD1C CRY1 ERAP1 AJM1 ZNF507 FAM20B TOP2B HEATR5B UBE2Z PLEKHA1 ATP6V0A2 KLF3 GARRE1 PDPK1 ZBTB18 PPP6R3 BAP1 CRKL SGPP2 SLTM ARFIP1 RABGAP1 ARMCX3 CAMSAP2 LRRCC1 CAAP1 ZC3HAV1 CWC22 OTUD7B VWA8 NDST1 ARHGAP5 C1orf74 BCL9L SAMD4B PHIP PTPRA PPM1A HERC3 AP2B1 FEM1B ZFYVE9 BRWD3 DLAT PLCXD2 MYO7B SUSD6 NHLRC2 UBR2 HOOK3 NAA35 TSPYL1 KIF3A APMAP SPAG9 NSF ALG11 SMARCA2 TMOD3 HLCS SLC25A35 PEAK1 SLITRK6 GCC1 GSE1 CCDC186 PI4KA GALNT1 CDCP1 MAN2A2 SKIL EML4 DCPH1 HERC6 SLC44A2 DNAJA3 PEX12 ZNF740 ANKRD52 SIRT1 SMIM14 HECTD1 PIKFYVE CPEB3 KANSL3 STK38L HSPA2 PPP1R2 TANC2 MAP3K7 XPO1 HECTD4 FBXO45 SUFU HIPK1 CUL3 ALDH6A1 KPNA3 CHD9 PPP2R5C NUDT12 HBS1L GTF3C3 COBLL1 TMEM87B STAM2 MAP4K5 ACADM PPP4R3B ERLIN2 AGAP1 PPFIA1 VPS13A NPHP3 ATXN1L PFKFB2 HERPUD2 F11R FADD GPHN NDUFS1 WDR11 MAGT1 TRIM37 UPF1 DHX36 HSPA13 TMEM181 PGRMC2 LRP11 FASN TTC14 ARMC9 FCHSD1 SMC1A IFT122 AEBP2 USP5 TMBIM6 TYSND1 HSD17B7 CHD2 RAB11FIP2 SREBF1 ZNF830 NUP58 STXBP3 PIGG MAPKAPK3 TRIL FAM76A GABPA ACSL3 PCDHB4 DNAJB12 KIAA1217 FAM161B ZBTB22 MYO5A RASA1 RPTOR DCTN4 PCM1 WAPL SPOPL SPATS2 SNX9 MIA3 LRRC57 USP37 PPARD ZNF236 ATG13 AGPS PARD3B LAMB2 SNX27 MOXD1 SMC4 TSHZ1 ZSCAN22 SLC35F5 TMF1 ARHGEF10L CREB1 RICTOR CYTIP CYB5R3 UBR5 TOM1L2 HSF2BP MLLT6 GLB1L LNX2 CREBBP PIK3R3 ZNF664 CCDC117 ANKIB1 THSD4 SOS2 AQR CFAP46 RPS6KA3 RBM12B PJA2 NCEH1 EEF2K TUBGCP4 TXNDC15 TBC1D22B PHC1 LAMP2 KIAA1671 MAP3K13 VPS8 YTHDC1 TRAPPC12 IDUA SLC12A6 SEMA3F RNF169 KDM2A STON2 SS18 PBX2 HIPK3 RCOR3 LAMP1 GORASP1 WWC1 DNAJC10 PPP2R5E CHD3 IQSEC1 ITSN2 EVI5 CANX PPP1R21 ABHD5 DMPK COG4 ZBTB11 SDF4 ACADL AGGF1 SLC25A21 HGSNAT IPO11 PPTC7 C2orf72 TRAM1L1 SH3BP4 IFT54 ZFAND3 GLP1R FZD5 DNAJC16 SENP1 PRR14L SORT1 YLPM1 PPIL4 CMIP BTBD7 FOCAD RBM44 CHD8 MEIS1 RBM26 SLC26A7 STT3B RCOR1 SPHK2 SLC9A6 PRKAR1A FAM110C LURAP1 PKN2 ZC3H6 FLNB KPNA5 SETX PRPF40A RUNDC1 NUP214 ZNF319 PPP1R26 ZNF512B SOWAHC WWC2 PISD GOLGA4 ZBTB2 C2orf68 ERGIC1 PRPF4 NUP98 BCL2L2 MKNK2 ITCH VPS37A GAREM1 TACO1 TUBGCP3 TMEM41B ATXN7 TOR1AIP2 ZBTB6 KLHL18 GPR146 TANC1 TDP2 SUPT16H AXIN2 ZNF689 FEM1C NDFIP1 SNRK GNPTAB DERL1 WDR47 MYO1D RAB10 USP32 ETAA1 PREPL TBCK RAB43 SLC25A24 TOR1AIP1 ARL5B TIGD7 DHX9 SLC1A6 ARID5B TRIM44 DHDDS TPR CYFIP1 MBNL2 ABHD13 KPNA6 ELP3 IRAK2 SLC25A36 ZNF827 TBC1D32 TNRC6C GOLGA1 TRPM7 TJP2 XRN1

Column: 13058_2023_1705_MOESM7_ESM.xlsx-Table_S6-1-Unnamed_5
Genes (370): MORN4 AP3S2 VPS50 NPTXR SGPL1 FAAH ANKRD33B SAMD8 DZANK1 KITLG CDH1 PRKCI DIS3 ATAD5 DR1 SMC6 AGTPBP1 TIPRL RAB27A IFNGR1 MSX2 SMC3 SLC7A5 KLHL42 ACADSB SCD ADSS2 IGSF3 GATA3 P4HTM ZNF214 GNAZ BAZ2B TPX2 TMEM123 NCOA5 SNAP29 SPRED2 CLSTN1 A2M GIPC2 MTMR10 WEE1 RADX CEPT1 RNF128 IKZF5 CNTN3 STC2 PMEL BCHE ATF2 KLHL15 CHL1 SLC4A8 ESR1 MTMR4 LMTK2 PRRG4 EMP2 TERF1 ERBB2 POF1B KIRREL2 SLC6A7 DENND11 GRAMD1B FBXL20 FAM111B MFAP1 ELMO1 PLEKHA2 PCDH7 KDSR VCPKMT LINS1 TBX3 LOXL4 IPO8 RPS6KB1 KCND3 ERBB4 DENND3 TAPBP KLHL13 ANPEP TCTN3 ENPP4 TMEM79 TAX1BP1 ANKEF1 OXSR1 VGLL4 JADE2 GHR ELOVL5 AP2A1 CHD1 IGHMBP2 KYNU ZCCHC7 EVC2 ZSCAN30 GPBP1L1 DNMBP WRN MTUS2 KLKB1 TMEM59 VAV3 RERG KCNIP4 FGFR1 GDPD1 UPF2 JARID2 LRRFIP2 C9orf85 ABCB7 OCLN NUCB2 MYRIP PPCDC FAM149B1 CCDC149 G2E3 CNOT6 BCL2 TFAP2B SLC16A6 OSBPL6 ZNF287 LRRC1 C6orf132 DCAF6 CWF19L2 MICU2 KCNN2 ABCB10 ARID4B ZBTB8A STK32B RNF157 FECH RHBDF2 NCOA1 PRLR PCSK5 FOXA1 YPEL2 PLEKHA6 CHUK TCEA1 HMGXB4 TMEM67 PLK2 CCND1 GINM1 VSIG10 STAT5A MAP3K5 SLU7 SLC38A2 CHST10 OTUD7A MC5R PSD4 ASB7 ABLIM2 RBBP7 NCOA4 KLHL28 AKAP5 ERRFI1 GTPBP10 PACSIN2 SEMA3C JADE3 DDX51 TRPS1 SATB1 ZNF583 FAM117A KAT6B AFF3 AKAP9 FAM117B GCNT2 DCLRE1A RASEF ESF1 FAM111A MATN3 CUL4B SLC25A42 GALNT13 STAT5B GOLGA7 EPC1 TTC39B PRMT2IP MCF2L BROX PIGT BCAT2 MBOAT2 ZNF518A INPP4B MYD88 FDFT1 DNAAF8 FOXJ3 SLC25A30 TRPC1 ADRB2 EZR DCAF12 RNF216 SNX31 TMEM161B ADRA1A PDIK1L FBXO34 TCTN2 GSTCD ZNF549 AP1B1 CAMKMT POLA1 CADM2 ABAT DMRTA1 CCDC170 GPX3 MN1 PPP3CC TGDS LCORL FAM53C DNAAF5 CDK2 TMEM45A MOSPD1 SPRED1 DAAM1 C2CD5 VPS36 ABCC11 PAPOLG RASSF9 EGLN1 PROM2 ARHGAP20 HSD17B4 CXorf38 LCLAT1 SUCO ADAM10 FBXW2 EFHD1 B4GALT6 TCTN1 CEP290 ELL2 FBXO22 TIGD6 TAB3 KCTD17 NRCAM METTL9 MAP1B ARMCX5 ZNF710 RBL1 EFCAB7 FUCA2 ARF6 FBXO15 BSPRY OLFM1 CERT1 DUSP10 HACE1 THSD1 TUSC3 PHLDB2 PGBD5 PGM5 BMAL2 DNAJC6 USP1 SFXN3 STAG2 NDC1 XK PLA2G4A CNKSR2 KIF9 HID1 DAGLA CDC40 RASGEF1B ZNF264 CACHD1 SPATA2L ANKRD50 PDE4D NAALADL2 U2SURP SLC16A12 RUBCN RALBP1 TTL MPPED2 DYRK1A C1GALT1C1 TMEM128 TIGD4 SH3TC1 PGR OPN3 BPNT2 CYP4V2 FRAS1 BCL7A PLS1 IFT38 ZNF652 PHACTR4 SPTBN2 WDR35 TENT5C TMEM154 PCF11 TBC1D12 ANKH ABHD3 ZNF354C SGPP1 CNN3 PORCN EDEM3 PNRC1 HAUS3 PTPN13 REPS2 RBM47 DNAJC21 CASK PDE11A KLF9 ELMOD2 DIPK2A TGFB3 KIF18A CARHSP1 ARHGEF26 SYPL1 KCNK1 IRF2BPL E2F7 ATG14 ZDHHC15 ATP11A SARAF CD55 IFI44 POT1 SDC4 PDE7A

Column: 13058_2023_1705_MOESM7_ESM.xlsx-Table_S6-1-Unnamed_6
Genes (406): EPCAM ALYREF SBK1 HMGB2 PRR15L HIC2 MNS1 NXT2 MMUT CCNA1 SLC37A1 SMARCD2 CENPQ ESPN HMGB1 TM6SF1 SPAG6 RELT SLAIN1 MAT1A ADM2 ANO3 SULT2B1 NABP1 NAALAD2 PAAF1 SLCO2B1 ACVR2B ZNF711 HES2 TMEM41A AGPAT4 KCNJ13 SLBP EZH2 CLTCL1 TRAP1 NIPAL2 SLC38A1 CDC26 FAM110A LURAP1L LIN9 ASF1A DNAJC9 IFT74 ARRDC4 RAB19 RPN1 CCDC91 CEP72 PRDX4 GEN1 FAM107B NRBF2 TEX30 CFLAR COL18A1 BARD1 AKR1E2 MAL SLC44A4 MOCS3 ALDH1A3 ACSL5 ANKDD1A XAF1 BMF ZNF397 SDK2 AREG RGS7 LIPT1 NALCN ALS2 DNAJC12 POGK CMTM6 VSTM2B HAAO RAB29 MIPOL1 HMGN3 SYK C9orf72 RAB38 BCL10 PTPRD TASP1 TTC39C LDLRAD3 CPAP DNAL4 FKBP5 LPAR6 CCDC80 CMTM8 SACK1G PNMT TLE2 LRRC75A SAMD9L RIMBP2 PIP5K1B FAR2 GLT8D1 TIMM21 PIK3C3 IFIH1 RPGR LRR1 YPEL1 MLF1 TMEM252 ECHS1 DYRK2 CFAP107 CFAP69 SLC35A5 PEX26 NTNG1 TAF1A RMI1 GPR161 ACSF3 LYSET GOLPH3L DNAJC1 FASTKD3 RAB39A IRAK1BP1 PPP1R3D CCNH S100A14 MAGEH1 NTM ZNF706 MC2R LRRIQ1 DEPTOR CDKN2AIP MYB CPT1C LRRC2 SERPINA11 TEKT1 BPNT1 GRB7 CLDN7 IKZF4 ATP2A3 WHAMM MCOLN3 OPTN C21orf91 FSTL4 RNF212 SAMD10 POFUT3 DDR1 SPP2 ANKRA2 FDX1 PDIA5 ERBB3 DPP4 CMTM2 TRMT10C POLD3 CEP128 HEPACAM2 IRS1 RGL3 SCN4A CHEK1 MIS18A NSUN7 CFAP57 DOCK11 QSOX2 ZCRB1 CASP8 DUSP16 GPR39 GCH1 DHX32 AMDHD1 RASGEF1A IL15RA EMID1 RTN1 TMPRSS2 HPX DYDC2 OSCP1 DMGDH SLC37A4 FGF14 C1orf159 LRCOL1 ETV7 ARHGDIB HSDL2 TSPAN15 CAPSL TDP1 PIK3IP1 VRK1 HSD17B14 ZNF558 CD164L2 KIF20B IGSF10 FHAD1 PLEKHG3 PCMTD2 ALG14 ZNF614 ZFYVE27 CIAO3 CCDC59 CD83 ZDHHC4 IL15 NUP133 FAM149A STARD3NL PSTK IFIT2 PIGC TNFSF13B PTHLH B2M FGF1 ZNF146 DIDO1 LRRC42 CUX2 SPG21 RGS2 PUS1 MOB3B RSPH14 CSAD MFSD6L FAM174A TAP1 CFAP210 RFC3 ZRANB3 OBI1 PATZ1 DRAM2 TP53I11 CEP135 HSH2D IER5 ABRAXAS2 IYD C7orf57 CAPN13 MACIR SLC36A2 FOXJ1 LRRIQ3 VILL ROPN1L STEAP2 CASP7 MRPS35 NEIL2 BUB1 VTA1 IRX5 ELL3 SFMBT2 METTL25 PRPSAP1 CYB5R4 FRG1 OVOL2 ADH4 QRICH2 PDP1 CPQ LAD1 BHMT2 PROKR2 PRSS22 MYCL IFI44L NCCRP1 MAPK4 SPDL1 SLC25A12 RALGPS2 GCGR GNB5 PRR16 TRMT10B GRAMD2B HAT1 TWF2 NUP107 SPHK1 CCDC181 ANXA3 TECR MSI1 RIMS2 TMEM50A GREM2 CHAC2 ODAD3 TNIP1 EFHC2 PHACTR2 IL27RA TBCC TRIM36 IVNS1ABP TRAF2 TFAM PPIG CDC5L HNRNPF EFHC1 CSPP1 TMEM200A KBTBD12 MIS18BP1 RAPGEF5 SERTM1 RASAL1 SNAP25 GAPDHS LONP2 FAM178B AURKA RTN4RL1 BIK CBLN2 GRAMD2A RAB17 RBM17 FAM131B SASS6 ANO9 ARHGEF38 MTMR7 ZC4H2 CISH MRPS9 CCDC187 MRPL4 RASSF6 GPR160 SAP30 MMP21 SNAPC3 TBX1 PHF11 MTF2 TULP3 TRANK1 IFT57 CLDND1 TIPIN EFCAB11 YDJC DAZAP2 DNALI1 IL2RA COQ2 DUSP11 RAD51C FREM1 IDH2 KDF1 SLC34A3 EXT1 MLPH CFAP61 RSAD2 RNF8 SCN1A MANSC4 DNAAF2 SLC37A3 ACOXL GNPAT CRADD BASP1 ERLIN1 ALOX5 PRIM2 ZBP1 SPACA1 CRIP2 PSMB8 IGSF5 ESRRB ADD2 MME TDRD3 KRT20

Column: 13058_2023_1705_MOESM7_ESM.xlsx-Table_S6-1-Unnamed_8
Genes (58): CLIP2 SUZ12 CEMIP2 DPY19L1 MEX3C PARPBP RRM2 RANBP17 SFXN1 DCK DNA2 FASTKD1 SLC2A1 SKA2 SIX4 PKMYT1 KIRREL1 HLTF DPY19L3 DBF4 PTPDC1 CDC27 KLHL11 ERCC6L FEN1 AP1S2 SKA3 C5orf34 SLC35B4 CTNNB1 ARHGAP39 FZD2 CPAP C5orf22 DNAAF2 SLC30A9 ABCC4 ANLN FBXO5 TMEM243 BUB1 SS18 ESCO2 TOP2A ACTG1 TNFRSF12A UBA6 LSM12 CENPL DEPDC1 CDK8 RMI1 PGS1 KDM3A RFXAP PLK4 CENPK SMCO1
